Paper: PMC11841255
Source: Rummagene, which extracts columns of genes from supplementary tables. Genes are given as human symbols even where the study used another organism, and not in the table's order.

Column: 13046_2025_Article_3325.nxml-Table_1-Unnamed_0
Genes (13): GAPDH HK2 LDHA LDHB PGK1 SLC2A1 GPI ALDOA PKM TPI1 PFKP PGAM1 ENO1

Column: 13046_2025_3325_MOESM3_ESM.docx-1-Target
Genes (5): MYC ACTB ENO1 CDCA3 TRIM28
